Paper: PMC9977151
Source: Rummagene, which extracts columns of genes from supplementary tables. Genes are given as human symbols even where the study used another organism, and not in the table's order.

Column: supp_gr.276600.122_Supplemental_Table_S5.docx-0-Custer_0
Caption: Supplemental Material
Genes (195): AHNAK, ANKRD44, ANXA1, ARHGAP15, ARHGDIB, ARPC3, ASB3, BTF3, C6orf62, CALM1, CAPZA1, CD37, CD3D, CD44, CD48, CD52, CD53, CD74, CDC42, CDC42SE1, CFL1, CNBP, CNN2, CORO1A, COX4I1, CST7, CXCR4, CYTIP, DAZAP2, DDX5, DDX6, DUSP1, EEF1A1, EEF1B2, EEF1D, EEF1G, EIF2S3, EIF3F, EML4, EVI2B, EZR, FAU, FLNA, FOS, FTL, GIMAP4, GIMAP7, GNG2, GZMA, HCLS1, HCST, HMGN2, HNRNPA1, HNRNPC, HNRNPH1, HNRNPK, HSPA8, IFITM1, IFITM2, IL10RA, IL2RG, IL32, INPP5D, ITGB2, LAPTM5, LCK, LCP1, LIMD2, LITAF, LSP1, MORC4, NACA, NKG7, NPM1, NUCLEOLIN, PABPC1, PCSK5, PFDN5, PFN1, PLAC8, PPIA, PPP2R5C, PRF1, PSAP, PTMA, PTPRC, PTPRCAP, RAC2, RBM3, RPL10, RPL10A, RPL11, RPL12, RPL13, RPL13A, RPL14, RPL15, RPL17, RPL18, RPL18A, RPL19, RPL21, RPL22, RPL23, RPL23A, RPL24, RPL26, RPL27, RPL27A, RPL28, RPL29, RPL3, RPL30, RPL31, RPL32, RPL34, RPL35, RPL35A, RPL36, RPL36A, RPL37, RPL37A, RPL38, RPL39, RPL4, RPL41, RPL5, RPL6, RPL7, RPL7A, RPL8, RPL9, RPLP0, RPLP1, RPLP2, RPS10, RPS11, RPS12, RPS13, RPS14, RPS15, RPS15A, RPS16, RPS17, RPS18, RPS19, RPS20, RPS21, RPS23, RPS24, RPS25, RPS26, RPS27, RPS27A, RPS28, RPS29, RPS3, RPS3A, RPS4X, RPS5, RPS6, RPS7, RPS8, RPS9, RPSA, S100A10, S100A4, S1PR1, SASH3, SELL, SELPLG, SLC25A6, SMG1, SRSF5, STAT4, STK17B, SUMO2, TAPBP, TBC1D10C, TMEM45A, TMSB10, TMSB4X, TNFAIP3, TOMM7, TPT1, TRA2A, TRAF3IP3, TRIM22, TXNIP, UBA52, UCP2, VIM, ZAP70, ZFP36, ZFP36L1

Column: supp_gr.276600.122_Supplemental_Table_S5.docx-0-Custer_1
Caption: Supplemental Material
Genes (200): ABCC3, ABHD4, ACRBP, AKAP19, ALOX12, AMD1, ANTXR2, ATF4, BCL2L1, BIN2, BMP6, BNIP3L, C1orf198, CALM3, CCDC92, CCND3, CCNG1, CD63, CD9, CD99, CDKN1A, CDKN2D, CENPT, CHD1L, CLCN3, CLEC1B, CLU, CMIP, CMTM5, CNST, CPNE5, CTDSPL, CTSA, CTTN, DAB2, DAPP1, DIAPH1, DIMT1, DNM3, EHD3, EIF2AK1, EMC3, ENDOD1, ESAM, ETFA, F13A1, FAM110A, FERMT3, FYN, GAS2L1, GATA1, GFI1B, GLA, GMPR, GNAQ, GNAS, GNAZ, GNG11, GP1BA, GP6, GPX1, GPX4, GRAP2, GRK5, GSTO1, HBB, ICAM2, IFRD1, ILK, INSIG1, ITGA2B, ITGB3, ITGB5, ITM2B, KCTD10, KIF2A, LAMTOR1, LAT, LGALS12, LGALSL, LIMS1, LTBP1, MAX, MEIS1, MEPCE, MFAP3L, MFSD1, MGLL, MICU1, MKRN1, MMD, MMRN1, MPP1, MYLK, NAP1L1, NCOA4, NEXN, NFE2, NRGN, ODC1, P2RX1, PARD3, PCSK6, PDCD10, PDE5A, PDK1, PDLIM1, PDLIM7, PDZK1IP1, PEAR1, PF4, PGRMC1, PIP4K2A, PITPNM2, PKM, PLA2G12A, PLEK, PLEKHO1, PNKD, PNP, PPBP, PPM1A, PRDX6, PRKAR2B, PRKCB, PTCRA, PTGS1, PTP4A2, PTPN12, PTPN18, PTTG1IP, R3HDM4, RAB11A, RAB27B, RAB31, RAB32, RAB37, RAP1B, RDH11, RGS10, RGS18, RGS6, RNF11, RSU1, RUFY1, SAT1, SAV1, SEC14L1, SELP, SERPINB1, SIAH2, SLA2, SLC2A3, SMOX, SNCA, SNN, SPARC, SPOCD1, SQSTM1, STK24, STOM, SUSD1, SYTL4, TACC3, TAL1, TALDO1, TAX1BP3, TBPL1, THBS1, THOC2, TIMP1, TJP2, TLN1, TMEM140, TMEM164, TMEM40, TNFSF4, TPM4, TPST2, TREML1, TRIM58, TSC22D1, TSPAN18, TSPAN33, TTC7B, TUBA1C, TUBA4A, TUBA8, TUBB1, UBE2E3, UBE2F, UBL4A, VCL, VDAC3, VSIG2, WDR1, WRNIP1, XPNPEP1, ZNF185, ZYX

Column: supp_gr.276600.122_Supplemental_Table_S5.docx-0-Custer_2
Caption: Supplemental Material
Genes (194): ABCB5, ACBD7, ADIPOQ, ADRA1A, AFMID, AGMAT, AIPL1, AKIP1, AP1S3, AP4S1, APOBEC3A, APOL1, ARGFX, ARSK, AS3MT, ASB11, ASTN2, ATCAY, B3GALNT2, BCL2L15, BHMT2, BPNT1, BRIP1, C15orf40, C1orf210, CABP4, CC2D2A, CCBE1, CCDC142, CCDC170, CCL22, CD82, CDH23, CHRNB1, COX6B2, CPM, CRX, CYP1A2, CYP4V2, CYP51A1, DAND5, DGKB, DMC1, DNAAF10, DYDC1, ENTPD1, ENTPD4, EPCIP, EPHA10, EXD1, EXPH5, FAABTP, FADS6, FAM161A, FBLIM1, FBXL13, FBXO27, FBXO6, FCAR, FUT1, GATAD1, GDPD1, GGT6, GINS4, GPR82, GREB1, HBB, HCAR1, HIF3A, HSCB, HSD17B13, HTRA4, IDO1, IL10, ING5, INIP, ITGA2B, ITIH5, KCNA7, KCNJ3, KREMEN1, L2HGDH, LMOD3, LNX2, LRRC2, LRRC27, LRRN4CL, LRTOMT, LYRM4, MAB21L3, MANEAL, MAP1LC3C, MBOAT1, MED18, MEFV, METTL21A, METTL2B, METTL6, MILR1, MOCS3, MOG, MTFMT, MTRFR, NEK2, NFKBIB, NLRP12, NMNAT1, NRIP3, NUP43, OLAH, OPA3, PBOV1, PCBD2, PDE6A, PDLIM5, PECR, PGAM5, PIWIL2, PLCXD1, POU5F1, PPARD, PRR11, PSTPIP2, PTCHD4, QPCTL, QPRT, RAB42, RBPMS2, RHD, RNF170, SAA2, SBSPON, SCD5, SEC14L4, SEMA3E, SHOX, SHROOM4, SIX4, SKA1, SLC12A8, SLC14A2, SLC25A15, SLC28A2, SLC31A1, SLC35E3, SLC36A2, SLC50A1, SLC52A1, SLC7A14, SLC9A7, SP100, SPTLC1, STAC2, STEEP1, SULT2A1, SUV39H2, TAF8, TATDN3, TBCCD1, TBXA2R, THAP6, TIPE1, TIPE3, TMEM130, TMEM213, TOR1AIP2, TRAF3IP2, TRMT10B, TRPV1, TSTD3P, VPS33A, VSIG1, VSTM4, WNT7B, ZBTB3, ZBTB8A, ZFP30, ZFP42, ZNF250, ZNF430, ZNF483, ZNF490, ZNF506, ZNF526, ZNF527, ZNF554, ZNF620, ZNF669, ZNF677, ZNF793, ZNF835, ZNF850, ZNF865, ZSCAN2

Column: supp_gr.276600.122_Supplemental_Table_S5.docx-0-Custer_3
Caption: Supplemental Material
Genes (200): AGR2, AGR3, AHCY, AIDA, ALAS2, AMZ2, ANXA11, ANXA2, AP2M1, ATP6V0C, AZGP1, BAG6, BAIAP2, BANF1, BLVRA, BLVRB, BSCL2, BSG, BST2, BTF3, C19orf53, CA12, CAPNS1, CCT2, CCT3, CCT5, CD63, CD81, CDK4, CDK5RAP3, CFB, CHCHD2, CHMP2A, CLTB, CLTC, COX6A1, COX6C, COXFA4, CRABP2, CTNNA1, CYC1, DBI, DCTPP1, DDR1, DHRS4, DHRS4L2, DSTN, DUS1L, DYNC2I2, DYNLL1, DYNLRB1, ECHS1, EFNA1, EIF3C, EIF6, ELF3, EPCAM, EPHX1, ERBB3, ERGIC3, ESRP1, FBL, FDPS, FKBP4, FXYD3, GATA3, GLO1, GPKOW, GRHPR, GRINA, HBA2, HBB, HBD, HDGF, HDLBP, HSD17B10, HSP90AA1, HSP90AB1, HSPA1A, HSPA8, HSPB1, HSPD1, IFI27, ILF2, JTB, KPNA2, KRT18, KRT19, KRT7, KRT8, LDHA, LGALS3BP, LRRC59, MDH2, MDK, MGP, MLPH, MRFAP1, MRPL51, MRPS26, MUC1, MYOF, NADK, NDUFB9, NDUFS2, NHERF1, NHP2, NME1, NOP56, NQO1, PCBP1, PDCD6, PEBP1, PHB1, PLIN3, PPA1, PPDPF, PPP1R14B, PRDX1, PRDX2, PRDX4, PRSS8, PSMA4, PSMA7, PSMB2, PSMB4, PSMB5, PSMB7, PSMC3, PSMC5, PSMD1, PSMD4, PSMD8, PSME2, PTMS, RAB13, RAB24, RAB25, RAC1, RAN, REPIN1, RNF187, RPA3, RPF1, RPL12, RPL7, RPL8, RPLP0, RPS2, RPSA, S100A11, S100A14, S100A16, S100P, SEC16A, SELENBP1, SEPHS2, SERPINA3, SLC1A5, SLC25A3, SLC25A39, SLC25A5, SMAP1, SMARCA4, SNF8, SNRNP25, SNRPC, SNRPE, SOD1, SPDEF, SPINT1, SPINT2, SRM, STMN1, TACSTD2, TAF9, TCEAL4, TCP1, TFF1, TMEM205, TOP2A, TPI1, TRIB1, TRIM28, TSPAN1, TSPAN13, TSR3, TUBB, TUBB4B, TUBB6, TUFM, TXN, TYMS, UQCRQ, UTP14A, VDAC2, VPS51, XBP1, XRCC5, ZG16B

Column: supp_gr.276600.122_Supplemental_Table_S4.docx-0-PanglaoDB_markers
Caption: Supplemental Material
Genes (104): AGER, AGR2, ALOX15, ANLN, ANPEP, APOA1, AQP3, BMI1, BOK, BRCA1, CCL20, CDH3, CDKL1, CDKN2A, CEACAM5, CKAP2, CKAP2L, CLDN1, CRYBA1, CTSE, CXCL10, CXCL17, CXCL8, DEFB1, DGAT2, DKK3, DLX5, ECT2, EHF, ELF3, EMILIN2, EPCAM, EXO1, F5, FAM3D, FERMT1, FMO5, FOXA1, FZD6, GABRP, GATA2, GGT1, GPA33, GUCA2A, HBEGF, HIRIP3, HMMR, IFI16, INCENP, ITPR2, IVL, KIF15, KIF20B, KIF23, KLK1, KLK10, KNL1, KRT13, LGALS4, LTF, LYPD8, MECOM, MSX1, MUC13, MUC16, MUC5AC, NKD1, NRP2, OCLN, P2RX7, PAQR5, PGR, PHGR1, PIGR, PLA2G4A, PLEKHS1, PRC1, PRG4, PSCA, RAI14, RNF128, SCGB1A1, SCNN1B, SCNN1D, SCNN1G, SEC23B, SELENBP1, SFN, SFRP5, SI, SLC25A48, SLC46A2, SPRR1B, SPTSSB, SYCN, THRSP, TM4SF20, TP63, TSPAN1, TSPAN8, TSTD1, TTR, VSIG2, ZFP42

Column: supp_gr.276600.122_Supplemental_Table_S4.docx-0-PanglaoDB_markers_1
Caption: Supplemental Material
Genes (90): B3GAT1, BACH2, BANK1, BCL11A, BIRC3, BLNK, BST1, BTLA, CCR7, CD14, CD19, CD2, CD22, CD24, CD27, CD38, CD40, CD5, CD52, CD55, CD69, CD70, CD72, CD74, CD79A, CD79B, CD80, CD86, CR2, CRELD2, CXCR4, DERL3, DNTT, DOK3, EAF2, EBF1, EDEM1, EDEM2, FCER2, FCHSD2, FCMR, FCRLA, FKBP11, FLI1, HLA-DQA1, HLA-DRA, HMGA1, HVCN1, IFIT3, IGLL1, IL21R, IRAG2, JCHAIN, KLHL6, LAIR1, LTB, LY6D, MME, MS4A1, MSH5, MZB1, NIBAN3, PAX5, PDCD1, POLD4, POU2AF1, PTPRC, PXK, RALGPS2, RASGRP3, SCD, SDC1, SEC61A1, SEMA6D, SLAMF6, SMAP2, SPCS3, SPIB, SPN, SWAP70, TENT5C, TLR9, TNFRSF13B, TNFRSF13C, TNFRSF17, TNFRSF9, TNFSF4, TXNDC11, VPREB1, VPREB3

Column: supp_gr.276600.122_Supplemental_Table_S4.docx-0-PanglaoDB_markers_2
Caption: Supplemental Material
Genes (91): BATF3, BCL2, BRAF, CCL20, CCL3, CCL4, CCL4L2, CCL5, CCR2, CCR7, CD160, CD163L1, CD2, CD247, CD28, CD3D, CD3E, CD3G, CD4, CD52, CD6, CD69, CD7, CD81, CD8A, CD8B, CERK, CLEC2D, CREM, CTSW, CXCR4, CXCR6, CYTL1, DKK3, DUSP2, FAM110A, FMNL1, GDPD3, GEM, GIMAP2, GIMAP5, GZMA, GZMB, GZMH, GZMK, HOPX, ICOS, IFIT3, IFNG, IL18R1, IL2RA, IL2RB, IL32, IL7R, ITK, JUNB, KLRB1, LAG3, LAT, LCK, LEF1, LTB, MAFF, MBD2, MYB, MYO1G, NABP1, NCOR2, NOTCH3, PMCH, PTPN22, PTPRCAP, PXDC1, PYHIN1, RHOH, RORA, S100A4, S1PR4, SATB1, SEMA6D, SEPTIN1, SH2D1A, SKAP1, SYT3, TCF7, TGIF1, THY1, TNFAIP3, TNFRSF4, TRAF1, TXK

Column: supp_gr.276600.122_Supplemental_Table_S4.docx-0-The_Human_Protein_Atlas_Literature
Caption: Supplemental Material
Genes (116): ADAP2, ALG1L2, AMIGO3, APOBEC3A, ARL5C, ASIP, BATF3, C1QA, C1QB, C1QC, C1orf54, CCDC50, CCL24, CD163, CD1B, CD1D, CD1E, CD300C, CD300E, CD33, CD59, CD68, CLEC10A, CLEC4C, CLEC6A, CLIC3, CLN8, CPVL, CRTAP, CSF1R, CTSV, CXCL12, CXCL9, CYP1B1, DIAPH3, DLL1, DNA2, DNASE1L3, DPPA4, E2F7, ECSCR, EMID1, ERCC6L, FCN1, FLT3, GJD3, GPBAR1, GPR31, GPR33, GZMB, HAVCR2, HMOX1, ICAM4, IGFLR1, IL10, INKA2, IRF7, IRF8, ITM2C, KCNK17, KIR2DL4, KIR3DL2, KLRC3, KLRF1, KPTN, LGALS2, LILRA4, LILRB1, LILRB4, MAN2B1, MPEG1, MS4A14, MS4A7, MYBL2, NAAA, NAGA, NLRP7, NOPCHAP1, NR5A1, OR3A3, P2RY11, PHEX, PKD2L1, PLD4, PTCRA, PTPRC, RFPL4A, RFPL4AL1, RPP25, SCN9A, SERPINA9, SH2D1B, SIGLEC1, SIGLEC15, SLC46A2, SLIT2, SMIM5, SMPD3, SPIC, SPRED2, SPTSSB, STAB1, SUSD1, TIFAB, TLCD1, TLR9, TMTC1, TNFRSF6B, TNFRSF8, TNFSF11, VCAN, VMO1, XCL1, XCL2, XCR1, ZP1

Column: supp_gr.276600.122_Supplemental_Table_S4.docx-0-The_Human_Protein_Atlas_Literature_1
Caption: Supplemental Material
Genes (46): ACACB, ADIPOQ, AFAP1L1, AGRN, AKR1B15, ALDH1B1, ALDH1L2, ALDH3B1, ALDH5A1, ALDH7A1, ALDH8A1, APOD, AZGP1, BRCA1, BRIP1, CD300LG, CDH1, CLDN4, CLEC3A, DRAM1, ELF5, EPCAM, ERBB2, F2RL3, FGFR2, FRMD1, FSIP2, GATA3, GHR, HCAR1, KLK3, KRT15, KRT18, KRT8, MLPH, MMD, NANOG, NLRP8, PDE11A, PIWIL2, PRKAR2B, SDC1, SHOX, SLC19A3, SLC44A4, SRPX2

Column: supp_gr.276600.122_Supplemental_Table_S7.docx-0-Gene_name
Caption: Supplemental Material
Genes (26): APOL4, ATF6, CLEC2D, CREBL2, DIS3L2, DYNAP, EIF3C, EIF4E, FLT4, FOXP1, H3-3B, H3-5, HEYL, HMGN4, LCOR, PPEF1, PRKD3, RAD54L2, RHOF, RLIG1, SCN3A, SHF, SLC25A37, TBL1XR1, TRIM26, UBR7

Column: supp_gr.276600.122_Supplemental_Table_S8.xlsx-HMM_cnv_predictions_in_genes-Unnamed_3
Caption: Supplemental Material
Genes (727): ACAP2, ACP7, ACTMAP, ACTR3, ACVR2A, ADA2, ADAMTS2, ADAT1, ADIPOQ, ADORA2A, AGMAT, AIPL1, AK2, AKIRIN1, AKR7A2, AKR7L, AKT2, AMMECR1L, ANKLE1, ANKRD65, ANP32E, APOL1, APOL2, APOL4, APOL6, ARID1A, ARL5A, ARPC4, ATAD3C, ATP1A1, ATP5IF1, ATP5MC3, ATP6V0E1, AUNIP, AXL, BBS5, BDH1, BHLHE40, BLOC1S3, BMP8A, BNIPL, BOD1L1, BORCS8, BRD4, BRPF1, BSDC1, C19orf12, C1QTNF2, C1QTNF6, C1orf174, C1orf56, C22orf39, C3orf70, C5AR1, CACNG8, CARD8, CC2D2A, CCDC117, CCDC141, CCDC148, CCDC50, CCDC8, CCNL1, CCNL2, CD302, CD52, CDC42, CDC42SE1, CDT1, CEACAM5, CEACAM8, CECR2, CELF3, CENPN, CEP104, CEP19, CERKL, CHN1, CHST5, CHST6, CIBAR2, CIRSR, CLDN11, CLDN16, CLINT1, CLSPN, CMC2, CNOT6, CNTN4, CNTNAP5, COTL1, COX6B2, CPN2, CRBN, CREBRF, CRISPLD2, CRK, CRKL, CRX, CSDE1, CTBP1, CTNS, CTSS, CXCL16, CYB5D2, CYP27C1, CYP2B6, CYP4F11, CYTH2, DCAF16, DDA1, DDOST, DDX18, DFFA, DFFB, DHODH, DHRS3, DHRS9, DHX33, DLL3, DNAJC16, DRC4, DUSP1, DUSP18, DUSP19, DUXA, DVL3, E2F2, ECE1, ECT2, EDEM1, EGLN2, EHD2, EHHADH, EID2B, EIF3I, EIF5A2, ELOA, ENSA, EPB41, EPHA10, ERCC1, ERVV-1, EVC, EWSR1, EXOC3L2, EYA3, F2RL3, FAAP20, FAAP24, FAM114A1, FAM184B, FAM193A, FAM76A, FANCD2, FBLIM1, FBXO17, FBXO27, FBXO44, FBXO45, FBXO6, FBXW11, FCAR, FFAR2, FHAD1, FKBP7, FLG2, FLT4, FOSB, FOXRED2, FPR3, FTL, FUT1, FUT2, FXYD5, FYTTD1, GABRB2, GARRE1, GDAP2, GGT6, GLG1, GLS, GMCL2, GMEB1, GNB1, GNB4, GP5, GP6, GPI, GPR155, GPR4, GPR78, GRK3, GRM6, GRWD1, GTPBP3, H6PD, HAUS3, HAUS5, HES2, HEYL, HIF3A, HMGCL, HMGCS2, HMGN2, HNMT, HNRNPA3, HNRNPH1, HNRNPL, HOMER3, HP1BP3, HRH1, HSCB, HSDL1, HSH2D, HTR1D, HYDIN, ICMT, IFI6, IL11, IL12RB1, IL17RA, INCA1, INPP5B, IQCC, IQSEC1, IRAK2, IRGQ, IST1, ITPRID2, JAK3, JUND, KARS1, KCNA7, KCNJ3, KCNK6, KIAA0319L, KIAA0513, KIAA1191, KIAA1671, KIF1B, KIF1C, KIF5C, KLHL24, KLHL5, KLHL6, KLK10, KLK3, KLK7, KNG1, KPNA4, KPNA6, KREMEN1, LAIR1, LAMP3, LCORL, LCT, LETM1, LILRA5, LILRA6, LILRB1, LILRB3, LIMK2, LIN28A, LMLN, LNPK, LPP, LRP2, LRPAP1, LRRC25, LRRC38, LRRC47, LSG1, LSM14A, LSM3, LY75, LYSMD1, MAB21L3, MACF1, MANEAL, MAP1LC3B, MAP3K13, MAPK1, MARVELD3, MAST3, MAU2, MCF2L2, MECR, MED18, MED29, MED31, MEGF8, METTL16, METTL8, MFNG, MICAL3, MICOS10, MRM3, MRPS25, MRTO4, MTF1, MTHFR, MUC20, MYADM, MYH14, MYNN, MYO1B, MYO1C, MYO3B, MYOM3, NAB1, NABP1, NBPF1, NBPF10, NBPF11, NBPF14, NBPF15, NBPF3, NBPF9, NCBP3, NCCRP1, NCMAP, NDUFS5, NF2, NFKBIB, NHP2, NIPAL3, NKG7, NKPD1, NLRP12, NLRP2, NLRP4, NLRP8, NLRP9, NMNAT1, NOL9, NPHS1, NPM1, NR2C2, NR4A2, NRAS, NSD2, NUDC, NUDT19, NUDT4B, NUMBL, NUP62, NWD1, NXN, ODAD1, OLA1, OPA3, ORC4, OTUD3, PABPC4, PAFAH2, PAK2, PANK3, PAQR7, PCGF3, PDE11A, PDE4C, PDE6B, PDPN, PEX26, PEX5L, PFN1, PGCKA1, PGPEP1, PHACTR4, PHC3, PHLPP2, PIAS3, PIGX, PIK3CD, PIK3IP1, PIK3R2, PIMREG, PIWIL3, PKD1L3, PKP4, PLA2G2D, PLAUR, PLEKHB2, PLEKHG2, PLEKHG5, PMS1, PNMA8A, PNRC2, POGZ, POLR1G, POU2F2, PPARGC1A, PPIL2, PPM1F, PPP1R2, PRAMEF6, PRDM2, PRDM7, PRELID1, PRKCI, PRKRA, PRPF40A, PRPF8, PRRT3, PSMB2, PSMD2, PSMD8, PTAFR, PTP4A2, PTPN18, PTPN4, PUM1, PVR, PWWP2A, QPCTL, RAB36, RAB42, RABL2A, RACK1, RAPGEF4, RASGRP4, RBBP4, RBM43, RBM8A, RBSN, RCC2, RELL1, RERE, RFLNB, RFWD3, RGS12, RHBDL2, RHD, RHPN2, RINL, RNF168, RNF207, RPH3AL, RPL11, RPL13, RPL13A, RPL18, RPL18A, RPL22, RPL28, RPL32, RPL35A, RPS11, RPS16, RPS19, RPS5, RPSA2, RSPO1, RTL10, RUBCN, RUNX3, S100PBP, SACK1E, SAE1, SAMD4B, SCARF1, SCN3A, SCN7A, SCN9A, SCNM1, SEC14L4, SEC22B, SEC62, SELENON, SENP5, SESN2, SETD5, SETMAR, SF3A3, SF3B4, SFPQ, SFXN1, SGSM1, SH3BP2, SH3BP5, SHPK, SIGLEC10, SIGLEC11, SIGLEC14, SIGLEC16, SIGLEC8, SIKE1, SKIL, SLC25A34, SLC27A1, SLC2A11, SLC35E1, SLC35E2B, SLC35E4, SLC52A1, SLC5A5, SLC66A1, SLC6A16, SLC7A14, SLU7, SMC4, SMYD4, SNAP29, SNIP1, SNX27, SPC25, SPIB, SPIRE2, SPOPL, SPRED3, SPTBN4, SQSTM1, SRGAP2B, SRRM1, SRSF10, SSB, STC2, STK10, STMN1, SUGP2, SULT2A1, SUPT5H, SYNC, TADA2B, TADA3, TARDBP, TAT, TBCCD1, TBL1XR1, TENT5C, TEX101, TFIP11, TFRC, THEM4, THRAP3, THUMPD3, TIMM50, TINAGL1, TIPARP, TIPE2, TLCD2, TLK1, TLR10, TLR6, TMEM128, TMEM156, TMEM185B, TMEM212, TMEM231, TMEM38A, TMEM40, TMEM41A, TNFRSF1B, TNFRSF9, TNFSF10, TPM4, TPRG1L, TRA2B, TRIM33, TRIM45, TRIM59, TRPV1, TSLIG1, TSN, TSR1, TTC1, TTC21B, TTC28, TTF2, TTL, TTN, TUFT1, TUG1, TXNIP, TXNL4B, UBA52, UBE2G1, UBE2L3, UBIAD1, UBR4, UBXN7, UGGT1, UIMC1, UNC13A, USP10, USP13, USP29, UTP11, UVSSA, VASP, VAT1L, VHL, VN1R2, VPS53, VTCN1, WASF2, WIPF1, WWC1, XXYLT1, YEATS2, YIF1B, YPEL1, YTHDF2, YWHAE, ZBED11, ZBTB40, ZBTB8A, ZBTB8B, ZC3H4, ZCCHC4, ZEB2, ZFHX3, ZFP14, ZFP30, ZFP36, ZIM3, ZMAT3, ZMYM6, ZNF100, ZNF114, ZNF135, ZNF14, ZNF160, ZNF208, ZNF211, ZNF234, ZNF253, ZNF260, ZNF264, ZNF276, ZNF28, ZNF280B, ZNF283, ZNF302, ZNF320, ZNF329, ZNF331, ZNF345, ZNF347, ZNF417, ZNF418, ZNF429, ZNF43, ZNF430, ZNF431, ZNF461, ZNF468, ZNF470, ZNF471, ZNF480, ZNF486, ZNF492, ZNF493, ZNF497, ZNF506, ZNF507, ZNF518B, ZNF525, ZNF526, ZNF527, ZNF528, ZNF529, ZNF530, ZNF536, ZNF540, ZNF543, ZNF544, ZNF546, ZNF548, ZNF549, ZNF551, ZNF552, ZNF565, ZNF566, ZNF568, ZNF573, ZNF578, ZNF585B, ZNF586, ZNF587, ZNF587B, ZNF594, ZNF595, ZNF600, ZNF606, ZNF607, ZNF611, ZNF626, ZNF639, ZNF665, ZNF667, ZNF677, ZNF681, ZNF682, ZNF70, ZNF701, ZNF708, ZNF714, ZNF721, ZNF737, ZNF738, ZNF74, ZNF749, ZNF761, ZNF765, ZNF766, ZNF772, ZNF773, ZNF776, ZNF780A, ZNF780B, ZNF793, ZNF805, ZNF808, ZNF814, ZNF829, ZNF835, ZNF841, ZNF85, ZNF850, ZNF865, ZNF91, ZNF98, ZNF99, ZNRF3, ZSCAN22
